Source: Rummagene, which extracts columns of genes from supplementary tables. Genes are given as human symbols even where the study used another organism, and not in the table's order.

Genes (5): CD34, CSPG4, NOS3, PECAM1, PLVAP
Column: v1.xml-Table_1-protein

Paper: PMC4941237
